Paper: PMC9735497
Source: Rummagene, which extracts columns of genes from supplementary tables. Genes are given as human symbols even where the study used another organism, and not in the table's order.

Column: ijms-23-15022.nxml--Genetic_Mutation
Caption: alterations reported in the literature are TP53, STK11, KRAS, ARID1A, BRCA2, CDKN2A, and others (**Table 3**)  Genetic mutations and gene amplification in gastric-type adenocarcinomaAKT1ARID1AATMBRCA2CDKN2AELFERBB2ERBB3FGFR4GNASHLA-BKMT2DKRASMSH2MSH6NTRK3PIK3CAPOLEPTENPTPRSSLX4SMAD4STK11TP53CDK12MDM2MECOM
Genes (27): PIK3CA, MSH2, SPTBN1, KRAS, SLX4, BRCA2, STK11, MSH6, CDKN2A, ATM, ARID1A, ERBB2, ERBB3, PTEN, PTPRS, KMT2D, POLE, NTRK3, HLA-B, GNAS, FGFR4, MECOM, MDM2, SMAD4, CDK12, AKT1, TP53
